Paper: PMC8566602 (part 4 of 4)
Source: Rummagene, which extracts columns of genes from supplementary tables. Genes are given as human symbols even where the study used another organism, and not in the table's order.

Column: 41467_2021_26505_MOESM7_ESM.xlsx-Figure_5a-Regulon
Genes (366): ABL1, ACTB, AHR, AIF1L, ANG, APOB, AR, ARID3A, ARNT, ARVCF, ASCL1, ATF1, ATF2, ATF3, ATF4, ATF6, ATOH1, BACH1, BARX2, BATF, BCL11A, BCL3, BCL6, BCLAF1, BCR, BDP1, BHLHE40, BMP2, BRCA1, BRF1, BRF2, CBX5, CCDC116, CCL20, CCNT2, CDC45, CEBPB, CEBPZ, CHD2, CIC, CLIC1, CLOCK, COMT, CREB1, CREM, CRKL, CSNK2B, CTBP2, CTCF, CUX1, DACH1, DBP, DCAF11, DDAH2, DDIT3, DGCR8, DHRS2, DLX2, DLX5, E2F1, E2F2, E2F3, E2F4, E2F6, EBF1, EEF1A1, EGR1, EGR2, EGR3, ELF1, ELF3, ELK1, ELK3, ELK4, EN1, EP300, EPAS1, ERF, ERG, ESR1, ESR2, ESRRA, ETS1, ETS2, ETV4, ETV6, EVX1, EZH2, FAM78A, FANK1, FBXO31, FIBCD1, FLI1, FOS, FOSB, FOSL1, FOSL2, FOXA1, FOXA2, FOXC1, FOXC2, FOXL2, FOXM1, FOXN1, FOXO1, FOXO3, FOXO4, FOXP3, GABPA, GATA1, GATA2, GATA3, GATA4, GATA6, GFI1, GLI1, GLI2, GLI3, GMPR2, GNAZ, GNB1L, GP1BB, GTF2B, GTF2F1, H2AC11, H2AC12, H2AC4, H2AC7, H2BC11, H2BC5, H3C2, H3C4, H4C2, H4C9, HBP1, HDAC2, HES1, HESX1, HEY1, HHEX, HIF1A, HIF3A, HIRA, HLX, HMGA1, HMGN3, HNF1A, HNF1B, HNF4G, HOXA10, HOXA11, HOXA5, HOXA9, HOXC13, HOXC8, HOXD13, HSF1, HSPA1B, ID1, ID2, ID3, IFI16, IRF1, IRF2, IRF3, IRF4, IRF5, IRF6, IRF7, IRF8, ISL1, JUN, JUNB, JUND, KAT2A, KLF1, KLF10, KLF15, KLF2, KLF4, KLF5, KLF6, KLF9, LEF1, LHX2, MAF, MAFF, MAFK, MAPK1, MAX, MAZ, MEF2A, MEF2C, MEF2D, MEIS1, MEIS2, MITF, MLXIPL, MRPL40, MSC, MSX1, MSX2, MTF1, MXD1, MXI1, MYB, MYBL2, MYC, MYCN, NANOG, NBPF1, NCOA1, NCOA3, NFAT5, NFATC1, NFATC4, NFE2, NFIC, NFIX, NFKB1, NFYA, NFYB, NKRF, NKX2-1, NR1I2, NR1I3, NR2C2, NR2F1, NR2F2, NR3C1, NR3C2, NR4A1, NR4A2, NR5A2, NR6A1, NRF1, NUP214, PAWR, PAX2, PAX5, PAX6, PAX8, PBX1, PBX3, PDE4DIP, PDX1, PGR, PI4KA, PITX1, PITX2, PLEK, PMF1, POLR3A, POU1F1, POU2F1, POU2F2, POU3F2, POU5F1, POU6F1, PPARA, PPARD, PPARG, PPARGC1A, PPIL2, PRAME, PRDM1, PROX1, RAB36, RAD21, RARA, RARB, RARG, RBPJ, REL, RELA, RELB, REST, RFX1, RFX5, RORA, RUNX1, RUNX2, RUNX3, RXRA, SALL1, SATB1, SDF2L1, SETBP1, SETDB1, SIM2, SIN3A, SIRT6, SIX1, SIX5, SKI, SMAD1, SMAD2, SMAD3, SMAD4, SMAD5, SMARCA4, SMARCB1, SMC3, SNAI2, SOX13, SOX17, SOX2, SOX4, SOX9, SP1, SP100, SP2, SP3, SP4, SPI1, SREBF1, SREBF2, SRF, STAT1, STAT2, STAT3, STAT4, STAT5A, STAT5B, STAT6, SUZ12, TAF1, TAF7, TAL1, TBP, TBX2, TBX3, TBX5, TCF12, TCF3, TCF4, TCF7L1, TCF7L2, TEF, TFAM, TFAP2A, TFAP2C, TFE3, TGIF1, THAP1, THRB, TP53, TRIM28, TSC22D3, TWIST1, USF1, USF2, VDR, XBP1, XRCC4, YBX1, YY1, ZBTB17, ZBTB33, ZBTB7A, ZEB1, ZEB2, ZNF143, ZNF263, ZNF274, ZZZ3
